Paper: PMC5821540
Gene lists read by software from the paper's tables and supplementary files (Rummagene). Names were converted to human gene symbols, whatever the organism studied; row order is not kept.

Column: NIHMS929562-supplement-supplementary_files.xlsx-Table_S2-Unnamed_4
Genes (616): GPR162, ALDH5A1, RAMP1, GLRX, DIP2C, PSMA1, COL5A1, ZNF362, GTF2E1, USP38, MRPS6, PSTPIP2, RAB11FIP3, ELP6, ATP5F1A, PNKD, ADAMTSL2, GRB14, FGGY, FSCB, DCXR, CKS1B, ZNF384, NIN, HS1BP3, PHB2, POMGNT1, GMPR2, BEX2, LGALS1, CCDC25, BDH1, PRODH, UFC1, RPL37, HAX1, COPS5, FBXO32, RPS19, H2BC11, ZNF174, ECH1, LRP3, DBNDD1, CAB39L, EXOC7, CDK17, RPL5, AATF, PSMD7, PARK7, EIF4E2, EIF5, MS4A2, PPP2R1A, SLC29A2, PHIP, C1orf54, KLHDC3, SNX22, RCBTB2, PELO, RPS4Y1, UBE2L3, BAG6, PLCD4, GFOD1, NAAA, SPRR1A, CILP, RPL22, TRAPPC2L, UTP4, DLK1, SQOR, SDHC, PJA1, PXDN, LGALSL, MLLT10, CCDC90B, RPS18, NSFL1C, RPL13, CMSS1, PAFAH1B1, USP4, C1orf21, SERPINA5, STAMBP, GPS1, PTPN23, POLR3GL, MXD4, UBXN6, SH3PXD2A, DCAF6, ADAT1, EPB41L4A, TMED5, AUTS2, SNRPN, PTP4A3, PRR14L, SHMT2, NDFIP2, ARMCX4, PSMC1, BRD8, SAR1B, PLAAT1, RAP2A, PTGDS, ACOT9, MBP, ACADL, CLDND1, RPS17, GDI2, ST6GALNAC4, SENP2, SLC16A10, RPL36, PHKB, RPL14, IMPDH2, NDUFAF5, NPLOC4, BCAP31, SNRNP200, PFKFB4, RNF14, IP6K2, DEK, SCPEP1, HBEGF, FAM217B, TYK2, EEPD1, SELENOM, PERM1, STARD7, SLC25A34, SSBP2, SVEP1, MYL5, CHCHD7, DBNDD2, RHBDF2, ACYP2, TASOR2, NOP10, YJU2B, SNX5, POGZ, NICN1, SNRNP70, UQCRB, CRAT, AASS, SPR, RHEB, TSPAN9, CRY2, SYF2, CCPG1, UQCC6, MAGED2, G0S2, CDC5L, ACOT4, TBC1D14, CFAP107, STK25, ANAPC11, UBA1, ZNF680, RPS6, WDR7, NDRG2, LONRF1, CASZ1, CALM1, SCAF11, MB, RNF11, BCHE, CYP4B1, PRR16, RPL17, CDK2AP1, NTN4, ARID3A, MAP7D1, DHRS7, ELMOD1, PPP1R3A, EMD, MAST3, FBLN2, AP3M2, VGLL2, SREBF1, NSF, KAZALD1, DRD4, UBE2D2, SSBP3, PSMD12, HIF1A, OSBPL7, RHOD, ZNF143, HSPB3, EFHD1, DUSP3, RPSA, LGTN, RFX7, FAF1, IPO5, EXOSC10, ATPAF1, CDC42BPB, ARMH3, MAP2K4, ALDH1A2, SZRD1, ZNF256, HSPBP1, MGP, PGRMC2, ACSS1, NOA1, PTPA, MYG1, CAMK2B, STAT5A, ACOT1, CD93, H2AC18, GRSF1, ETFA, WWP1, ZNF274, QDPR, USP33, KIF22, HDGF, H2BC5, SLC8B1, AGPAT5, KLHL41, SPINT3, BEX4, FAM43B, LPL, KCTD2, SOCS4, CIB2, ZNF581, ZNF146, C1QTNF9, UBC, TSPYL5, SPAG16, TMEM181, TUBGCP6, ABHD5, SOD1, RPS7, SNX27, LAD1, HNRNPUL1, ARL6IP4, TSC1, F10, RPL38, RPS5, CDV3, NCAPH2, HES6, RPL15, ZP3, RIOX2, LCLAT1, PLCB1, AKR1C4, H2AC6, ANGPTL4, CCT2, TNFRSF25, H2AC19, RBMX, HNRNPDL, CPT2, NEDD1, TRIM28, PRRG1, P4HB, TUBB, LDHA, LIMCH1, DNTTIP1, RPS6KA2, TUBB2B, COL6A6, CCM2, RPL9, ACADVL, DAAM1, RPLP0, NINJ1, LANCL1, PSME4, FAM241B, PON2, RPLP1, RNF141, EIF2A, C1orf198, RPL18A, IGFBP5, CPQ, MINDY3, AGA, MKLN1, COPS8, BTF3, TOR1AIP2, EXTL2, PTPN3, PPP2R3A, CCDC69, OSBPL6, RPL10A, LZTR1, MVB12B, FSAF1, COLQ, PDLIM7, BNIP3, AGTPBP1, ZDHHC7, GLRX5, TMBIM6, RDH10, CMBL, LUC7L3, USP6, SPATS2L, PACS2, PRSS50, PPM1G, RPL21, GGPS1, PGM2L1, HNF4A, SLC20A1, SCN4B, PSMC6, ADISSP, PSMC2, AKR1C2, MTM1, GDPD1, RFC4, DENND2C, EVL, ELP2, CSRP3, ANAPC15, TNS1, DNAAF9, RPS27A, SNX14, DGCR8, HEXIM1, AKT1, SSR2, NFU1, RPS2, AKR1C3, RPL4, PHLDA3, SFXN5, BEND7, ALAD, H4C8, OAZ1, MGAM, CARNS1, SERINC3, RBM26, PDPK1, MPST, CTIF, ALDH6A1, APCDD1L, ACOT2, SEC61A1, ACVR1, CDC50B, NQO1, EEF2, COX17, ZBTB18, CSNK2A2, MRPL13, FNTA, YARS1, MIMS2, RPS4X, LDLRAD4, GUK1, LSM5, SFRP4, PHF5A, SGTA, HAPSTR1, NADK2, BCKDHB, HIBCH, HK1, FAU, UQCRQ, SUPT16H, IGBP1, DPYSL3, SPOCK1, ACSF2, EPHB1, DISP1, ARK2C, ATP6V1A, CYP1A1, EPDR1, WDR74, FKBP3, USF2, P3H4, SORBS1, MYL6, OAF, HMGN5, ADCK2, HPRT1, PALMD, COX8A, SMG6, RPL19, PPP1R16A, RACGAP1, KLF11, MSRB3, PLPP1, ZNF331, OSBPL3, FNDC5, C1orf122, SLC40A1, TIMM9, OPRL1, DNPH1, CEP20, AGL, CSNK1E, UTP14A, RHOQ, TM7SF3, ASCC3, NRG4, FHOD3, MME, CASQ1, PAX3, RAB40C, SAMD4A, STK38L, TRIM73, RBM23, SQSTM1, TMEM140, COQ2, CKMT2, TXNIP, PKIA, COX6B1, DDB1, ABCG1, DBP, MRPL33, RAB5IF, SEC61G, CD74, RPL12, SCGB1D2, DHTKD1, MYLK4, E2F3, DERL1, CLP1, CTSB, RSL1D1, LRSAM1, PLAGL1, SLC37A4, SIX4, MED28, CD151, DVL1, EIF3F, MYOZ2, NDUFA6, COQ8A, GPD1, ANKRD35, CCNI, CHST15, DNAJC21, PLEC, MED23, XIRP2, JUP, SCML1, TXN, POLR2F, RPS27, ZYG11B, CHKB, AAMDC, FGL2, EML1, EGFLAM, EPHA4, NOL8, LSM3, COL3A1, ATP5IF1, DBI, EIF3M, PRCP, DCUN1D5, RBM3, SGCG, VPS29, COX7B, RNF121, DYNAP, RPL26, SLC25A20, ZBTB42, NDUFAB1, SERF2, TFRC, COX6C, PMEPA1, ME1, APEX1, RPL6, PCGF6, VPS16, MLYCD, PER3, ATP5PF, SFXN4, EIF4EBP3, AKR1B15, PSMD1, TMOD4, H2AC20, DHPS, TPI1, SPTB, PRAMEF7, MCM7, TMEM97, MASP1, THRA, RPL7A, PARP1, DONSON, CAT, PCYT2, CCNG2, ANKRD20A1, FSCN1, SET, NACA, ABHD4, NDUFA1, PDK4, AHI1, MPRIP, NCEH1, KLHL34, RPS10, RIPOR2, DFFA, ABI2, TIPARP, PLD2, COIL, CSTF3, KHNYN, COL4A6, CIB1, CDR2L, EIF3B, CBX7, GPS2, HINT1, NOL3, TIGD1, ICE2, TMEM14C

Column: NIHMS929562-supplement-supplementary_files.xlsx-Table_S2-Unnamed_29
Genes (643): RNF146, RACGAP1, INKA2, RHBDF2, RNPS1, MKLN1, BNIP3, TMOD4, DSTYK, STK38L, MB, CKS1B, RPS10, FHOD3, NAAA, ANAPC11, RHOQ, ADISSP, EEPD1, PDLIM7, COPS8, EIF4E2, CLP1, NPM1, NINJ1, PTP4A3, EPB41L4A, EIF5, TIPARP, H2BC11, ACADVL, EXOSC10, OSBPL3, SMG6, DNTTIP1, RPS6, AGPAT5, MLLT10, DHRS7, CCNG2, NDFIP2, MED23, HSPBP1, RHOD, INPP4B, PRR14L, P4HB, RNF14, RAB11FIP3, SQOR, ACVR1, CMSS1, NPLOC4, MIMS2, RSL1D1, RPL5, LIMCH1, PTPN3, RBM26, NDUFAB1, EPHA4, EFHD1, SHMT2, PHIP, CSNK1E, ARL6IP4, CIB2, RPL19, PIGH, IMPDH2, SOCS4, ZNF318, TUBB2B, UBE2D2, RPL14, AGA, RPL6, PSMC6, NADK2, SLC37A4, CYP4B1, PHB2, RPS27A, RPL12, JUP, IPO5, RPS18, ZNF331, RPS2, DLK1, PSMC2, ST6GALNAC4, DHTKD1, CDC5L, RPL10A, RPS7, CD151, HBEGF, PSME4, PGRMC2, CCM2, PRCP, COL5A1, SQSTM1, TSPYL5, UBA1, F10, UBXN6, DCUN1D5, ECH1, EEF2, COX8A, FGGY, HSPA4L, FAM43B, EIF2D, FKBP3, MPST, CHST15, YARS1, SPR, TSPAN9, COQ8A, KHNYN, CEP20, HNRNPDL, ZNF274, RBMX, PJA1, ZBTB42, CCT2, LANCL1, C1orf54, MRPL13, STAT5A, SPOCK1, NRG4, CAMK2B, ACOT4, COL3A1, HIF1A, GFOD1, SREBF1, HNRNPA1, RPS4X, NDUFAF5, GUK1, ABHD4, MED28, ZBTB18, ATP6V1A, PSMC1, FNTA, TNFRSF25, SENP2, TUBGCP6, ACADL, PDPK1, WDR74, BEX2, HDGF, EIF2A, RPS19, CDV3, ICE2, XIRP2, AGL, ACSF2, MASP1, SPRR1A, RPSA, LSM5, SEC61G, UQCC6, PSMD1, IGFBP5, ARMCX4, ZNF384, AASS, ACSS1, ALAD, C1orf198, GRSF1, DEK, THRA, PDK4, CSTF3, COLQ, LRP3, NDUFB4, POMGNT1, FSCB, PRR16, ALDH1A2, ATXN7L3B, ZNF581, LUC7L3, EIF3B, MME, MSRB3, CCNI, FSCN1, SLC29A2, GPS2, ALDH5A1, HAPSTR1, CASZ1, ZNF680, USP6, SLC20A1, DDB1, TMBIM6, CALM1, APCDD1L, CAT, NCAPH2, AAMDC, COX17, CDR2L, COQ2, CSRP3, CFAP107, RPLP1, WWP1, PAFAH1B1, RNF121, TBC1D14, LGALS1, PRRG1, BCKDHB, SNX27, GDI2, STK25, STARD7, RPL15, BTF3, VPS16, CDC42BPB, LDHA, SELENOM, GPD1, DNPH1, TMEM140, NIN, PAX3, CD93, COX6B1, TMED5, H2BC5, NOA1, OSBPL6, PTPN23, MPRIP, AKR1C3, MRPL33, ATPAF1, CHCHD7, ZP3, GTF3C6, GMPR2, FBLN2, MTM1, SH3PXD2A, RPL38, LZTR1, USP4, CSNK2A2, DRD4, RBM3, CRY2, ANGPTL4, CYP1A1, PSTPIP2, SOD1, EGFLAM, TXNIP, AATF, RPL13, FBXO32, RPS6KA2, RPL26, APEX1, ZYG11B, IP6K2, CPQ, KLF11, CD74, NOL8, RCBTB2, PLCB1, TPI1, PSMD7, SZRD1, NSFL1C, RFC4, TMEM192, SEC61A1, EPHB1, FSAF1, ADAT1, DPYSL3, HSPB3, ZDHHC7, SNX5, EPDR1, LGALSL, CDK2AP1, ANKRD55, MINDY3, NOL3, MTLN, NDRG2, MYG1, SPTB, IGBP1, COIL, PACS2, LONRF1, PPP1R16A, COX6C, ELP2, ARK2C, ALDH6A1, RPL23A, PLAGL1, EXTL2, COL4A6, MCM7, SFXN4, RNF11, ZNF256, RPS27, SAMD4A, PFKFB4, ACOT2, ANAPC15, NEDD1, LDLRAD4, PARP1, BEX4, C1QTNF9, SIX4, AHI1, ACOT9, SGCG, ABCG1, LRSAM1, CAB39L, DERL1, DGCR8, PTPA, ARID3A, NDUFA1, RPL4, NSF, RIPOR2, PKIA, NFU1, VGLL2, SPAG16, DAAM1, EIF3F, MAP7D1, DUSP3, DCXR, UQCRB, SFXN5, RNF141, RPL24, DFFA, POLR3GL, PNKD, TMEM181, CBX7, PLD2, MRPS6, SSR2, SNRNP70, RPL7A, PRODH, DENND2C, AKT1, TYK2, HAX1, POGZ, AKR1B15, URI1, MLYCD, PTGDS, FNDC5, CRAT, HEXIM1, ABI2, C1orf21, SGTA, CTIF, EVL, TRAPPC2L, ADCK2, SERINC3, CCDC69, RBM23, MXD4, TLK2, TFRC, PCGF6, ANKRD35, ACOT1, HIBCH, RIOX2, RPLP0, AUTS2, CLDND1, KLHDC3, PPP2R1A, NOP10, DONSON, COX7B, RPL9, PCYT2, ACYP2, PHF5A, ATP5F1A, DNAAF9, GGPS1, CCDC90B, TUBB, OSTC, GTF2E1, PPM1G, HNF4A, SCML1, CPED1, TNS1, P3H4, CPT2, TRIM28, MBP, RPL32, FAU, BDH1, RDH10, RAB40C, EML1, RPS12, PLPP1, PHLDA3, SLC25A20, BRD8, LPL, HES6, DBP, RPL36A, H2AC6, DBI, FGL2, KAZALD1, PSMA1, RPL29, PXDN, NACA, PERM1, FAM217B, C1orf122, RHEB, NICN1, PSMD12, SDHC, SCAF11, H4C8, PLAAT1, YJU2B, AKR1C2, ATP5PF, CKMT2, STAMBP, HPRT1, MAST3, ZNF143, SNRNP200, ASCC3, KLHL34, PHKB, ELMOD1, OSBPL7, GRB14, ZNF146, ZNF362, SNX22, TM7SF3, CDK17, TMEM203, SVEP1, ZNF431, FAF1, CASQ1, SFRP4, TMEM14C, COL6A6, TIGD1, EMD, OAF, TPM3, PELO, NDUFA6, COPS5, SERPINA5, RPS8, GLRX, KLHL41, RPS28, NCEH1, OPRL1, TXN, SMS, RPL28, HSF1, SLC40A1, MAGED2, DIP2C, DNAJC21, PALMD, AP3M2, PLCD4, CALN1, GPS1, EIF4B, FAM241B, GPR162, RPL18A, SORBS1, MGAM, H2AC20, PARK7, RPS5, SLC8B1, VPS29, HOMER1, UQCRQ, DBNDD1, ARMH3, GDPD1, BAG6, DHPS, WIPF3, SET, GOLGA3, MVB12B, PRSS50, LSM3, NQO1, HINT1, PMEPA1, RPL36, AGTPBP1, SPATS2L, EIF3M, ME1, TSC1, MYLK4, PLEC, SSBP3, UFC1, DYNAP, SCN4B, HK1, ATP5IF1, OST4, RPL35, SNX14, SYF2, CARNS1, FAM185A, CDC50B, PON2, MS4A2, PGM2L1, BEND7, WDR7, CCDC25, ABHD5, SSBP2, UTP4, UTP14A, TOR1AIP2, NTN4, FAM186A, TMEM97, RNF181, HS1BP3, PER3, PET100, ZNF174, G0S2, SAR1B, ZNF594, HMGN5, MYL6, DVL1, RPL22, CMBL, SLC16A10, CTSB, SCPEP1, GLRX5, USF2, CIB1, SUPT16H, LCLAT1, KIF22, SPINT3, MYL5, KCTD2, OAZ1, RPS25, TIMM9, USP38, RABGAP1, SCGB1D2, BCAP31, BCHE, ADAMTSL2, MGP, LAD1, EXOC7, ELP6, RAP2A, MAP2K4, UBE2L3, PPP2R3A, E2F3, HNRNPUL1, ETFA, POLR2F, RPS4Y1, QDPR, CILP, RAMP1, DISP1, VSIG10, MYOZ2, DCAF6, SLC25A34

Column: NIHMS929562-supplement-supplementary_files.xlsx-Table_S5-Unnamed_14
Genes (502): CYBA, CYP3A5, TIMM21, CYP4B1, RIMOC1, CFLAR, BOK, PCYT2, ABRACL, SERTAD4, CEBPZ, PRKCSH, TIGD5, CCM2L, DMAC2L, GFPT1, HNMT, MS4A6A, MFSD12, ACSS2, CLYBL, ATP5MJ, RMC1, TMEM45A, RCBTB2, CES1, HSPB8, TBC1D9B, NEXN, SEC23B, SMPD1, TSHZ2, SLC25A27, TMED9, NME1, REXO2, WSB1, AP2A2, SKAP2, SUCLG1, TMEM140, SOD2, DBNDD1, AP2M1, TM6SF1, SERPINB1, CCL13, IQCB1, NELFCD, ARHGEF10, SGSH, MLXIPL, GOLIM4, RALBP1, STX2, ARL6IP5, ACOT1, CD302, COL8A1, BCLAF1, FBLN2, BNIP1, PEMT, ZDHHC12, MICB, SNRPB2, CYB561D2, COMT, ENAH, NAGK, TAX1BP3, TIMCC, NXNL1, CGNL1, LRPPRC, KBTBD11, SCN4A, MRPS21, SPIRE1, RANBP3L, ITGAM, ACADS, ERCC8, ICE2, POGZ, ARRB1, BEST1, POLR1H, NDUFB6, TOP1MT, FRMD3, TMEM98, CADM1, PDLIM1, ZNF586, VIP, DDX59, PIGB, RPL12, SNCG, GLDN, PDCD2, H6PD, MGP, SHMT1, COMMD7, CASQ2, HYI, HSD17B12, NINJ1, SCARA3, CITED2, SLC25A4, NOA1, CTNNAL1, VPS37C, ZNF770, NUP214, TCTN1, BPHL, DMRT2, CCT8, IFI27L2, MRGBP, MRPL32, SPA17, PNKD, TXNDC17, COQ5, GLIPR2, SFXN4, RAB29, NMNAT3, DDR1, TAPBPL, ATP6V0B, HAVCR2, SLC8B1, SDHC, VASH1, SENP2, OSBPL1A, TMEM207, NUDT18, SLC7A10, RGMA, ALG8, ALDH6A1, RAB43, GAA, LRMDA, RCL1, CCN2, FDFT1, KLHL9, SQSTM1, HAUS4, ATG7, GSDME, KLHL5, MAN2A1, HEBP1, ACAD8, LIPA, LRCH4, SIRT5, SETD9, MED28, ST6GALNAC2, IL10RB, ASCL2, ATP7B, RRAGD, ORMDL3, CHCHD7, ACSM5, RPL17, ACYP2, STAMBPL1, CAAP1, CHCHD10, PGM2L1, MRPS33, PCBD1, DDX60L, NMT2, DPT, RERE, AHCY, PARM1, SLC25A34, CCDC50, C5orf22, PCK2, SNRNP27, LIN52, EGFLAM, ATRAID, APPBP2, CTSC, TRPV2, TCEANC2, MRPS18B, COL6A2, STAT1, DENND2D, ITIH5, PTGR1, CSF1R, CYB5A, BCAT2, FAM184A, MCTP1, TRAPPC2L, SLC18B1, ICA1, IFI16, ZNHIT3, RCN1, B3GALT4, SORBS2, PLTP, TNS2, USP4, SLC16A5, PLEKHO2, SLC16A7, GLIPR1, PLAC9, NEK11, IVD, RBP1, CAMSAP2, SCAPER, MR1, PRELP, CHKB, VEGFA, SLC35D4, APBB1IP, EIF2B2, TPD52L1, TSTD1, ACSS3, ARHGEF7, AGA, KYAT3, ARL6IP1, C12orf57, GON7, AK2, NSA2, LYZ, SCPEP1, DPY19L2, FCMR, LILRB5, NPM3, ACCS, DDT, EFNA1, MYNN, CPVL, SH3RF2, HEXD, TRA2A, LMNA, ELAC1, GCSH, APMAP, GAREM1, TENM4, MRS2, STXBP6, SUSD1, PNO1, FMO3, LILRA6, ENOSF1, SLC9A9, CHEK2, HOXB2, PCNX1, IL15, MRPS18A, ADAM9, TFRC, TNPO3, LIAS, LACTB, CD151, MOCOS, CD68, ZNF177, TAMM41, FAM110B, PDSS2, POLR1E, NDUFA10, TBCB, EXT2, MTHFS, CISD1, TMEM165, COA1, DLAT, RGS19, MRPL44, MCRIP2, FXYD5, TAF1B, ECHDC3, FUCA2, RTN4, TLR5, CTSH, BKGD, YWHAH, SIVA1, SNTB1, ALDH7A1, ALOX5AP, LHCGR, LIPT1, WDR20, DCXR, WDR7, LARP6, CD33, MRPL58, DDX39A, FAM13A, MRPS27, DHDDS, NUDT6, TNFSF13B, MCCC1, NTAQ1, UBE2E2, NDUFA6, NPL, IRS2, APIP, TSPYL1, ZNF320, TRIM6, TIMM29, GFM2, C5, C2, MALSU1, ZC3H12C, DAB2, AUTS2, MIF, HSPD1, LACTB2, COG6, CSNK2A1, ANXA2, MRPL45, ZNF626, MOB4, LTC4S, TF, GOT1, ANXA7, TOMM7, RPS29, CFAP97, LDB2, GALM, TOMM34, RSL24D1, ACOT7, GPX8, SLC16A3, HTATIP2, DPEP2, WASHC3, P3H2, CAMSAP1, UNC93B1, PRCP, CFH, SMYD2, NDUFB5, NCKAP1L, SERPINF1, ACP6, SOX7, CENPV, IRAK3, TATDN2, CFAP68, SLC29A3, TTC4, CHPT1, ZNF518B, GSTO1, IFFO1, DNAJC27, NOX4, ARIH1, WLS, PDP2, RPAIN, AK4, PPP3R1, AIF1L, SLC36A1, SCRN2, CTDSPL2, RAC2, NAA25, HSD17B8, SEC62, TAF13, PAPSS1, YPEL5, PIGP, CLEC10A, PLCG2, MRPS9, MESP1, RGMB, NPR3, DEF8, AAGAB, PPARG, OSTM1, LVRN, HOXA5, TCIRG1, GGCX, FDX1, NAGPA, AKR1B1, CSAD, CDK2AP1, GSTP1, ELP2, MRPL46, TMEM88, ANAPC16, NQO1, YWHAB, NOPCHAP1, GBA1, RGCC, PFN1, GRB14, CCND1, PRRT3, PHLPP2, MCAT, FOXK1, BEND7, HSPBAP1, GFOD1, RSPH3, DAAM1, LPIN2, PAFAH1B3, GLI4, FAM171A1, CD36, AQP1, NPHP3, KIAA0930, CCT5, DNAJC25, CDC25B, RBBP9, THADA, B4GALT5, NOSTRIN, TCEA3, TARDBP, ADIPOQ, APOB, MRPL35, APH1A, PDE1B, GRN, ATP5PF, MIX23, CD163L1, PPIE, POLR1D, SCAND1, ABLIM2, SCFD1, MYLIP, SNX2, FBXO6, LOX, SLC35C1, LILRB2, KHNYN, PGAP6, THNSL1

Column: NIHMS929562-supplement-supplementary_files.xlsx-Table_S5-Unnamed_16
Genes (500): CSAD, ZNF177, PDLIM1, CD36, ZNF586, ABRACL, DPY19L2, LRCH4, MIF, PIGP, SUSD1, CDK2AP1, OSTM1, NDUFA10, CHKB, ARRB1, GGCX, RRAGD, SCFD1, AK2, COL8A1, FAM184A, PPIE, LRMDA, LTC4S, APOB, SERTAD4, MRPS18A, ADIPOQ, SLC29A3, PNO1, NMT2, P3H2, TNPO3, APIP, LHCGR, CLEC10A, ZNF626, CHPT1, MRPS21, RCN1, B3GALT4, IFFO1, ALDH6A1, MRPS9, DPT, TNS2, ATP6V0B, KLHL5, ACOT7, NQO1, SEC62, NOX4, AIF1L, MRPS18B, STX2, LDB2, NEXN, RSL24D1, C12orf57, COG6, RMC1, SDHC, MRPL45, ITIH5, SPIRE1, SGSH, DLAT, CTSH, MOB4, NPHP3, ZNF320, ITGAM, VASH1, NME1, MGP, CTSC, NSA2, TIMCC, SLC9A9, FAM13A, TRIM6, MYLIP, ANAPC16, TOMM7, CFAP97, SOD2, SLC25A27, APH1A, DDT, SLC25A34, EIF2B2, DDX39A, YWHAH, CENPV, RCBTB2, BCAT2, KYAT3, SERPINB1, TSHZ2, RPL17, NTAQ1, NPR3, MAN2A1, POLR1E, RBP1, NUDT6, MRPL32, ICA1, PDE1B, WSB1, TARDBP, TCTN1, LRPPRC, ICE2, SLC16A5, ELAC1, RPS29, PRCP, YWHAB, ASCL2, ATG7, ERCC8, ECHDC3, TATDN2, COA1, TIMM29, PLTP, UBE2E2, ZNF518B, LIPA, APBB1IP, SLC18B1, COMMD7, GFOD1, MCCC1, MOCOS, RAB29, SNX2, TMEM207, SKAP2, BPHL, ANXA2, SETD9, MRPL35, NUDT18, TAX1BP3, WDR7, PNKD, CCT8, ARIH1, CYB561D2, DNAJC25, TM6SF1, GSTP1, DENND2D, RANBP3L, IL15, PTGR1, NPL, BEST1, ZDHHC12, UNC93B1, PDSS2, MED28, STAT1, CASQ2, PEMT, PDCD2, STXBP6, ST6GALNAC2, ACSS2, C5, HOXA5, SPA17, LILRB5, SCAND1, ATP7B, ATRAID, SOX7, RERE, IL10RB, ELP2, GAA, DAAM1, RSPH3, APMAP, AAGAB, PPP3R1, TSTD1, PCNX1, ALOX5AP, ARL6IP1, FDFT1, AHCY, RAB43, DEF8, CTDSPL2, OSBPL1A, NUP214, SNTB1, MLXIPL, HSD17B8, ARHGEF10, COMT, CHCHD10, NCKAP1L, THADA, DCXR, GFPT1, SIRT5, NAA25, BOK, SMPD1, TMEM45A, SNRNP27, BCLAF1, PLEKHO2, GSTO1, LILRB2, CSF1R, CFLAR, RIMOC1, LILRA6, HAVCR2, HSPB8, ACCS, RGMA, ACADS, KHNYN, SLC16A7, MCTP1, NDUFB6, EGFLAM, MFSD12, SLC25A4, MRGBP, AP2M1, ABLIM2, ATP5PF, FRMD3, ZNF770, GRB14, PCK2, LOX, GFM2, RGS19, SLC35C1, APPBP2, SCPEP1, THNSL1, SUCLG1, LARP6, NELFCD, FAM171A1, ANXA7, GLI4, CEBPZ, GBA1, USP4, LACTB2, ADAM9, SEC23B, FXYD5, CTNNAL1, TOP1MT, FAM110B, BKGD, ATP5MJ, SHMT1, ENAH, PARM1, SLC8B1, BNIP1, ARL6IP5, CPVL, SLC35D4, SMYD2, C5orf22, PGM2L1, TXNDC17, TAMM41, GLIPR2, CYP4B1, PHLPP2, HSPD1, CCND1, ACAD8, FBXO6, TCEANC2, NXNL1, MRPS27, FOXK1, NOA1, MESP1, CCL13, ACOT1, MRPL58, NINJ1, CGNL1, EXT2, DPEP2, FCMR, STAMBPL1, CADM1, SFXN4, PAFAH1B3, HOXB2, PPARG, GLDN, RPAIN, ACSS3, SLC16A3, NMNAT3, AKR1B1, CCT5, PGAP6, CFAP68, TMEM140, PRKCSH, AQP1, POLR1H, RCL1, REXO2, MR1, HEBP1, CAAP1, KLHL9, LACTB, PAPSS1, RTN4, IVD, GOT1, IFI16, SERPINF1, DMRT2, TRAPPC2L, NPM3, CD163L1, FUCA2, NOPCHAP1, POLR1D, TPD52L1, GAREM1, CD151, HTATIP2, MRPS33, NDUFA6, SCAPER, TOMM34, HSPBAP1, PFN1, MTHFS, CES1, HNMT, CLYBL, WDR20, CCDC50, SLC7A10, MRPL44, MRS2, ACYP2, CISD1, MCAT, ALG8, CHEK2, TF, TRA2A, ENOSF1, LMNA, SH3RF2, PLAC9, TENM4, VIP, PCYT2, CYP3A5, ARHGEF7, SNCG, RGMB, ACSM5, ALDH7A1, NEK11, TCIRG1, NDUFB5, TTC4, EFNA1, FDX1, LIAS, PCBD1, IRS2, CSNK2A1, SQSTM1, LYZ, PIGB, RALBP1, TMEM165, ACP6, CD33, ZNHIT3, DBNDD1, WLS, ORMDL3, SORBS2, PRRT3, YPEL5, MS4A6A, NOSTRIN, COQ5, VEGFA, TBC1D9B, KBTBD11, CCM2L, CD68, NAGPA, ZC3H12C, WASHC3, CITED2, DAB2, SLC36A1, TAF1B, CAMSAP2, DDR1, LIPT1, H6PD, LPIN2, AUTS2, AP2A2, TFRC, IRAK3, POGZ, SIVA1, KIAA0930, IFI27L2, AGA, DDX60L, MICB, DDX59, VPS37C, CDC25B, GRN, TCEA3, RBBP9, LVRN, SCARA3, GCSH, TMEM98, HSD17B12, MIX23, IQCB1, TMEM88, LIN52, TIMM21, TNFSF13B, CHCHD7, FMO3, GLIPR1, NAGK, GON7, TSPYL1, CAMSAP1, CD302, MALSU1, TAF13, TRPV2, HYI, PDP2, TLR5, SCRN2, RPL12, B4GALT5, TBCB, PRELP, GSDME, RAC2, BEND7, RGCC, HEXD, SNRPB2, C2, PLCG2, TIGD5, CCN2, CYB5A, CFH, FBLN2, GALM, MRPL46, COL6A2, CYBA, DMAC2L, MYNN, MCRIP2, GOLIM4, SENP2, HAUS4, DHDDS, DNAJC27, TAPBPL, TMED9, SCN4A

Column: NIHMS929562-supplement-supplementary_files.xlsx-Table_S6-Unnamed_14
Genes (151): LZTR1, ARK2C, GLRX5, SCN4B, DHRS7, SPATS2L, NDUFA6, NOA1, DCXR, AP3M2, SGTA, SEC61G, QDPR, ST6GALNAC4, RPS10, WWP1, NICN1, TYK2, USP6, UBXN6, EIF4E2, MIMS2, TUBGCP6, SERINC3, TXN, CPQ, RPL12, CAT, AAMDC, DNTTIP1, TM7SF3, ALDH1A2, NADK2, PLCB1, HIBCH, ACYP2, COPS8, CD93, IP6K2, RPLP1, RNF141, NRG4, YARS1, DBNDD1, TMEM14C, ACSF2, LONRF1, MASP1, IGFBP5, UQCRQ, PRR16, LRSAM1, ELP6, SNRPN, RPL13, PARK7, MPST, FBLN2, NQO1, NOP10, ACSS1, LDHA, AKT1, SQOR, TBC1D14, PLAAT1, ATP5IF1, DAAM1, NPLOC4, EEF2, KAZALD1, EGFLAM, ZNF680, AKR1C3, DONSON, LGALS1, ALDH6A1, FHOD3, CAB39L, CD151, H4C8, TSPYL5, COX6B1, CCDC90B, TRAPPC2L, NAAA, CRAT, MBP, SCPEP1, RDH10, TMEM140, TMEM181, ICE2, DBI, SPTB, RPL15, NFU1, CIB1, COPS5, ASCC3, MYL5, AKR1C4, LGALSL, TPI1, AHI1, AKR1C2, MED23, CHCHD7, OAF, DISP1, NSF, SLC20A1, PSMC6, FNDC5, PTGDS, ZNF331, PON2, CHKB, CILP, TMED5, SLC40A1, CDV3, AKR1B15, RPL4, PHKB, RPL26, KIF22, BNIP3, ATPAF1, CCNI, PRCP, ANKRD35, LCLAT1, SAMD4A, EIF4EBP3, AGPAT5, AGL, HES6, GTF2E1, ADAT1, CARNS1, CPED1, NINJ1, H2AC18, ALDH5A1, PDLIM7, NSFL1C, EPDR1, MED28, ELP2, MGP

Column: NIHMS929562-supplement-supplementary_files.xlsx-Table_S6-Unnamed_16
Genes (150): UBXN6, KIF22, TMEM140, ICE2, SGTA, NOP10, H2AC18, BNIP3, CD151, DAAM1, TSPYL5, MED23, HIBCH, TMED5, CPQ, SPATS2L, DCXR, AKT1, ZNF680, PARK7, RPLP1, AGPAT5, ALDH1A2, LCLAT1, AAMDC, SEC61G, LDHA, CHKB, CILP, TMEM181, IP6K2, AKR1C4, QDPR, ADAT1, CARNS1, CRAT, SQOR, ALDH6A1, CAT, DBNDD1, NFU1, DBI, NADK2, ST6GALNAC4, RPL15, EIF4E2, AKR1C3, CD93, TMEM14C, ATPAF1, NSF, AHI1, EEF2, UQCRQ, RPL26, NOA1, LZTR1, NICN1, MGP, OAF, NQO1, SLC20A1, MBP, RPL12, AGL, AP3M2, TM7SF3, HES6, CCDC90B, DISP1, NAAA, ZNF331, FHOD3, TPI1, GTF2E1, CCNI, MIMS2, KAZALD1, PLAAT1, MYL5, LGALSL, TRAPPC2L, COX6B1, TBC1D14, ARK2C, COPS5, ELP2, TXN, PDLIM7, FBLN2, GLRX5, CIB1, ANKRD35, RPS10, RPL4, SPTB, AKR1C2, SCN4B, NDUFA6, NINJ1, EPDR1, DHRS7, SLC40A1, MASP1, CAB39L, CDV3, MED28, ACYP2, PRR16, DONSON, PRCP, PLCB1, SERINC3, AKR1B15, H4C8, PSMC6, CHCHD7, RPL13, ALDH5A1, ACSF2, ELP6, ATP5IF1, TUBGCP6, FNDC5, IGFBP5, MPST, ACSS1, LONRF1, RNF141, USP6, PON2, SNRPN, RDH10, TYK2, ASCC3, NRG4, WWP1, NPLOC4, EGFLAM, EIF4EBP3, PTGDS, YARS1, SCPEP1, COPS8, SAMD4A, DNTTIP1, NSFL1C, PHKB, LGALS1, LRSAM1

Column: NIHMS929562-supplement-supplementary_files.xlsx-Table_S7-Unnamed_2
Genes (141): EHBP1, BRD8, NCOA6, PRDX1, UBE2L3, RGMB, PCCB, MAP3K3, ABI2, MANBA, PTBP2, GBE1, PLCD4, COPZ2, RPAIN, MAP4K2, CPNE4, ZNF821, PSMC3, CD48, ZWILCH, RNH1, ZCCHC8, LCMT2, ETV5, USP33, HNRNPA2B1, NTM, ZNF664, ADGRL2, UBE2T, PBX1, RMC1, NEK6, HSD17B12, FBXL17, CADM1, CCNH, MRPS27, SLC41A1, ELP3, PHF13, SMARCC1, MAP4, CALN1, FOXO1, NFE2L1, BNC2, SCARB2, GABPB2, FMNL2, NR3C1, TRIM8, SPATA18, TMEM69, RGS19, CCDC47, PNPO, RERE, PPP2R3A, TRAP1, DNAJC19, NCAM1, AKR1A1, EPHA4, NQO1, MED23, EPB41L4B, SLC35G2, ACSS2, CYP27A1, PM20D1, MAN1A1, AUTS2, TOMM40, CKB, CLN3, RTN4, TMEM52, PIGU, PITRM1, MAP2K1, KCNK3, PRMT7, RAB29, SLC68A1, STX4, SSBP3, FXR1, UBIAD1, PCDH9, PPP1R3A, SHMT1, OSGEPL1, CISD2, ELOVL6, MLLT11, TOP3A, PTCD2, RBM26, RGS17, VIRMA, CADM2, TPCN1, FAT3, ABCC5, WDR12, CCND1, CENPE, TM6SF1, OPRL1, STXBP6, SULT1A2, STK36, NAALAD2, COBLL1, SSR2, SPOCK1, SPRY4, NDUFS3, HAVCR2, LTBP2, GFRA1, PPARG, EXOSC10, NEXN, NFE2L3, DNAJC27, SPI1, AEBP2, IGDCC4, SSBP2, SMG6, ALCAM, CACNA2D3, TUBA1C, ACTR1A, TUBA1A, PYGM, LRMDA, CSPG5

Column: NIHMS929562-supplement-supplementary_files.xlsx-Table_S7-Unnamed_3; NIHMS929562-supplement-supplementary_files.xlsx-Table_S7-Unnamed_7
Genes (143): PCCB, DNAJC27, CCNH, OPRL1, ACTR1A, SLC41A1, TPCN1, GJA5, AEBP2, RNH1, SPOCK1, EPB41L4B, ZNHIT3, FBXL17, TMEM52, PM20D1, NFE2L3, ZCCHC8, NEXN, SHMT1, ABCC5, ADGRL2, NDUFS3, NFE2L1, PIGU, SMARCC1, BNC2, NQO1, RTN4, COPZ2, WDR12, EHBP1, IGDCC4, PRMT7, KCNK3, PPARG, NEK6, CADM2, CYP27A1, CADM1, ACSS2, RBM26, LTBP2, PTBP2, ETV5, EXOSC10, RAB29, SSR2, LCMT2, TM6SF1, PRDX1, RGS19, CSPG5, ELP3, SPI1, AUTS2, CALN1, PSMC3, STX4, ZWILCH, EPHA4, PITRM1, STK36, PYGM, RGMB, MAP4, TMEM69, UBIAD1, RMC1, STXBP6, RERE, VIRMA, HAVCR2, GBE1, ELOVL6, FMNL2, DNAJC19, HSD17B12, UBE2L3, PBX1, NR3C1, MAN1A1, PCDH9, FOXO1, CISD2, SLC35G2, CENPE, HNRNPA2B1, CCND1, MED23, TOMM40, SPATA18, PLCD4, ZNF821, NTM, TUBA1A, RGS17, TUBA1C, FAT3, AKR1A1, TRAP1, CPNE4, MRPS27, CACNA2D3, PPP1R3A, PTCD2, UBE2T, CCDC47, FXR1, CKB, GABPB2, PPP2R3A, TRIM8, SSBP3, USP33, NCAM1, SMG6, NAALAD2, MAP4K2, ZNF664, SCARB2, PNPO, MAP3K3, MANBA, TOP3A, COBLL1, LRMDA, CLN3, MLLT11, ABI2, ALCAM, SSBP2, RPAIN, BRD8, OSGEPL1, SPRY4, GFRA1, SULT1A2, MAP2K1, CD48, PHF13, SLC68A1, NCOA6

Column: nihms929562.nxml--Symbol
Caption: based on average ranking for CP association p-value and eQTL p-value are shown in **Table 3**  Top gluco-metabolic composite phenotype-associated cis-eGenes in adipose and muscleChrMS4A6ATOMM7CD36ECHDC3PPARGPIGPPCBD1CLYBLOSTM1DDTLGALSLUQCRQPDLIM7DHRS7SPTBCDV3EPDR1DBNDD1RPL15LDHA
Genes (20): MS4A6A, DHRS7, EPDR1, TOMM7, SPTB, CD36, RPL15, CLYBL, DBNDD1, LGALSL, CDV3, PDLIM7, ECHDC3, PPARG, UQCRQ, PCBD1, PIGP, DDT, LDHA, OSTM1
